Source: Rummagene, which extracts columns of genes from supplementary tables. Genes are given as human symbols even where the study used another organism, and not in the table's order.

Genes (240): MAP1LC3B, PRC1, ATAD5, TUBGCP4, CTNNAL1, MCM3, THOP1, BEX4, POLH, CA2, GLDC, CCNE2, PHF19, MRPS12, INCENP, CREBRF, NCOA7, SUV39H1, TMPO, ZNF488, N4BP2L2, FOXM1, ORC6, F2RL1, GTPBP2, ZNF367, DNA2, FBXW10, E2F1, DLGAP5, NET1, MCM4, CENPV, ABCC3, TGM2, KDM7A, ACYP2, DNMT1, WDR62, SPR, RFC2, SPC25, H4C3, H1-4, EME1, OIP5, BEX2, KLC1, GTSE1, BRIP1, CDCA8, DHCR24, TRIM16, TEX15, CTSO, TK1, TMEM267, POLA2, RSL24D1, CENPQ, CDC45, TICRR, LURAP1L, SLC25A10, NRGN, CDC25A, H3C8, PYROXD1, SRXN1, SPAG5, WDHD1, ANLN, GADD45A, GPR19, WDR76, BATF3, TYMS, CBLB, DSN1, MCM7, STC1, H3C7, RFWD3, CCDC86, SDF2L1, DOCK11, RAD54L, FANCG, ANK1, TACC3, ASF1B, MXD1, GINS1, GINS2, FANCA, EXO1, H2AC21, HAUS8, ATP2B4, KCNT2, TCEA1, USP53, CDK2, MYPN, EFNB2, GCLC, PLK2, E2F2, ME1, PIMREG, MKI67, HEY1, MSH2, SACK1D, BLM, CALCOCO1, MYBL2, SEL1L3, ESPL1, H3C12, TFPI2, CXCL2, E2F8, UBE2S, ZXDB, CRABP2, SERPINE1, ABHD4, UBE2T, H4C5, LAMP3, LMNB2, CD55, BCAT1, NUSAP1, SOX9, HSPA9, TRIP13, MCM10, MCM5, ZFP69B, HJURP, CNIH2, OSGIN1, H2AC14, NCAPH, SCN9A, CTSL, EID3, MCM2, ANK2, MAD2L1, ZNF674, GABRG1, EIF1B, SPX, EMP2, CIP2A, LMNB1, MAP2, CLSPN, CLDN1, WIPI1, BOP1, DPF1, FTH1, PLA2G4C, SHCBP1, RRM2, CDC6, RPL37, H1-2, H2AC13, ATAD2, ZWINT, KIF18B, SPC24, HMOX1, TRERF1, ANGPTL4, ZEB2, TUBD1, ABCD2, CDCA2, CTH, SEMA3C, UNG, NIBAN1, DNASE2, RAD51AP1, H2AX, SQSTM1, TMEM158, INSYN2B, GEMIN4, KIF15, POLQ, CKAP2L, DTL, PLK4, BCAS3, H1-5, CHAF1A, SLCO4C1, NCAPG2, NCAPD3, H2AC4, MCM6, FAM111B, SPDL1, GMNN, ORC1, CLIP4, ARHGAP29, CEBPB, PCNX2, FRA10AC1, PCLAF, CDKN2C, RTTN, FANCB, PCNA, TIAM1, BIRC5, DEPDC1B, RABL2B, GCLM, TP53INP1, IDH1, GPR135, ZMAT1, CCNF, YPEL5, DSCC1, DOT1L, UHRF1, VEGFA, LRP1B, HELLS, MOSPD2
Column: mmc2.xlsx-S2-Unnamed_6
Caption: Multimedia component 2

Genes (342): TCP11L2, CMTM7, SRPX, CCDC86, ZWINT, INSIG1, GMNN, GCLM, CD55, SQSTM1, ESPL1, LRP1B, ZNF404, HAUS8, SACK1D, ZFP69B, VAT1L, HSD17B14, TMPO, ZNF563, H1-5, PCK2, PCDHB12, RAD51AP1, NIBAN1, SLC1A4, WDHD1, MXD1, TICRR, EMP2, MAP2, PLCG1, JDP2, FANCA, HEY1, NCAPG2, CALCOCO1, H3C11, LMNB2, GABRG1, PPIP5K1, GINS2, ANK2, POLH, PLPP2, SAT2, HELLS, ULBP3, CCNE2, CREBRF, FOXM1, FRA10AC1, H4C3, KLC1, ARG2, SGSM2, GADD45A, SNRPN, PHGDH, ME1, PHF19, ECH1, PCNX2, UNG, OIP5, KIF18B, CEBPG, NACC1, HMOX1, WIPI1, DDIT3, DLGAP5, STC2, MCM7, DNA2, DBP, SPR, SPDL1, SLC7A5, ABHD4, DEPDC1B, BATF3, SERPINE1, WDR62, GALM, SLC7A11, DACT1, ATAD2, RAD54L, WDR55, H3C7, TSC22D2, MYBL2, ZXDB, EME1, MKI67, RFC2, CHAC1, BIRC3, SEL1L3, H2AC14, MEAK7, PIMREG, FTH1, NUPR1, KRTAP1-5, ATP2B4, E2F8, BLM, TFPI2, CIP2A, BIRC5, DHRS3, RAB39B, SPC25, H3C13, RRAS, FBXO27, WDR76, KDM7A, NCAPH, GPRC5A, EIF1B, KRTAP2-3, ZNF367, MCM10, PRC1, MCM6, NCAPD3, ZMAT1, POLA2, CRABP2, SEMA3C, ANK1, RABL2B, CDKN2C, TEX15, KCNT2, GOLGA8J, PCNA, CKAP2L, YPEL5, CBLB, DNAJC14, DNMT1, SNAPC1, TMEM35B, TP53INP1, TK1, DHRS13, SUV39H1, GLDC, ZNF674, DOCK11, BOP1, TUBGCP4, ZEB2, UBE2T, VEGFA, OSGIN1, SESN2, MCM2, GPR135, LAMP3, H1-4, F2RL2, ZNF32, CHAF1A, DNASE2, CEBPB, DTL, TRIM16, TRIB3, NCOA7, H2AC4, THOP1, DOT1L, CENPV, WARS1, LURAP1L, ASNS, TCEA1, ACLY, OTUB2, GABARAPL1, IFI30, RFWD3, SREBF1, TMEM267, INCENP, SRXN1, ORC1, MCM4, ZNF488, CDC25A, HERPUD1, IDH1, CDCA2, H2AC13, ASF1B, PLA2G4C, ORC6, SLC3A2, H1-2, H2AX, CARS1, ABCD2, SLC25A10, APOLD1, CTH, SCN9A, GDF15, SUMF2, DSN1, E2F2, ACYP2, CCNF, FBXW10, MAD2L1, CXCL2, CDC6, DHCR24, CA2, TMEM187, SPAG5, CDK2, MOSPD2, E2F1, H2AC21, GEMIN4, UHRF1, SEMA6B, GCLC, TLCD1, BCAS3, ABCC3, ATAD5, PSAT1, PCLAF, RPL37, ANXA6, H2BC14, STARD8, CTNNAL1, TMEM158, CDCA8, BEX2, BRIP1, MAP1LC3B, TACC3, NABP1, POLQ, NET1, MTHFD2, TUBE1, SLFN5, LRRC37A3, EXO1, TRIP13, EID3, SHCBP1, HIP1, H4C5, TGM2, DSCC1, DPF1, STC1, SLCO4C1, ZMYM3, ARHGAP29, DDIT4, UBE2S, PYROXD1, SDF2L1, F2RL1, N4BP2L2, NRGN, TRERF1, FANCB, SPX, GTSE1, CDC45, FAM111B, EFNB2, CLSPN, ULBP1, SOX9, KIF20A, H3C12, TIAM1, SPC24, MKNK2, RSL24D1, CENPQ, SLC16A3, KIF15, TUBD1, SLC6A9, GPR19, PLK4, ANGPTL4, RRM2, H1-0, FANCG, GTPBP2, HJURP, NUSAP1, CNIH2, CTSO, BEX4, CLIP4, AARS1, BCAT1, H3C8, H2AC15, CTSL, ALDH1L2, TYMS, LMNB1, MCM5, SLC25A35, GPCPD1, APEX1, RNF5, MYPN, ANLN, INSYN2B, TESK2, MCM3, GINS1, EIF4EBP1, VCAN, CLDN1, TPT1, BMP1, RTTN, FASN, MRPS12, MSH2, HSPA9, PLK2, USP53
Column: mmc1.xlsx-S1-Unnamed_7
Caption: Multimedia component 1

Paper: PMC8740161
